Paper: PMC13549912
Gene lists read by software from the paper's tables and supplementary files (Rummagene). Names were converted to human gene symbols, whatever the organism studied; row order is not kept.

Column: SupplementaryFile3.xls-Upstream_Regulators-2000-2025_QIAGEN_All_rights_reserved
Genes (2139): AACS, AAMDC, ABCA4, ABCA7, ABCB1, ABCB6, ABCB7, ABCC9, ABCG1, ABI3, ABL2, ABRAXAS2, ACACA, ACADVL, ACHE, ACKR1, ACKR2, ACLY, ACO1, ACOD1, ACOX1, ACSL1, ACSL4, ACSL5, ACSM3, ACSS2, ACVR1C, ADA, ADAM10, ADAM17, ADAM21, ADAM9, ADAMTS12, ADAMTS16, ADAP1, ADAR, ADCYAP1, ADCYAP1R1, ADGRE2, ADGRG1, ADH5, ADIPOR1, ADM, ADM2, ADNP, ADORA2A, ADRA1A, ADRA1B, ADRA1D, ADRB3, AEBP1, AFP, AGER, AGMAT, AGPAT1, AGRN, AGRP, AGT, AGTR1, AGTR2, AGTRAP, AHI1, AHR, AHSG, AIFM1, AIFM2, AIM2, AIMP2, AIRE, AK1, AK4, AKAP5, AKR1B1, AKR1C1, AKR7A3, AKT1, AKT3, ALDH2, ALDH3A1, ALDH5A1, ALDH7A1, ALKBH5, ALOX5, ALOXE3, ALS2, AMFR, AMOT, AMOTL1, AMOTL2, ANGPT2, ANK2, ANKS1A, ANP32A, ANXA6, ANXA7, AP1M1, AP2A1, AP2M1, AP3B1, APBA1, APEX1, APH1A, APLN, APOA1, APOC3, APOE, APOM, APP, AR, ARG1, ARHGAP25, ARHGAP32, ARHGDIA, ARHGEF11, ARHGEF12, ARHGEF17, ARHGEF25, ARHGEF28, ARID1A, ARID1B, ARID3A, ARID4B, ARIH2, ARL6IP1, ARNT, ARNT2, ARSA, ASCL1, ASPNAT, ASXL3, ATF1, ATF2, ATF3, ATF4, ATF6, ATF7, ATG12, ATG5, ATG7, ATM, ATN1, ATOH8, ATP1B3, ATP2B2, ATP5IF1, ATP6V0A1, ATP6V0C, ATP7B, ATXN1, ATXN2, ATXN7, ATXN7L3, AXIN1, B4GALNT1, B4GALT6, BACE1, BACH1, BAG3, BAIAP2, BANF1, BAP1, BATF2, BAX, BBS4, BCAP31, BCAR1, BCAS2, BCAT1, BCKDK, BCL11B, BCL2, BCL3, BCL6, BCL6B, BCOR, BDKRB2, BDNF, BECN1, BECN2, BGLAP, BHLHE22, BHLHE40, BID, BIRC5, BIRC7, BLOC1S5, BLVRA, BMP10, BMP2, BMP6, BMP7, BMPR2, BNIP3, BPIFB1, BRAF, BRAT1, BRCA1, BRD2, BRD4, BSCL2, BTNL2, C1QA, C1QL1, C3, C5, C5AR1, C9orf72, CA9, CAB39, CAB39L, CACNA1A, CACNB4, CACYBP, CADM1, CADM4, CALCA, CALCR, CAMK2A, CAMKK2, CAMP, CAPN2, CAPN3, CAPN6, CARD9, CARM1, CASP8, CASR, CAV1, CAVIN3, CBLL1, CBS, CBX1, CBX3, CCAR2, CCBE1, CCDC134, CCDC71L, CCK, CCL11, CCL17, CCL2, CCL20, CCL5, CCN1, CCN2, CCND1, CCND2, CCNK, CCR1, CCR2, CCR5, CCZ1B, CD160, CD200, CD24, CD244, CD247, CD274, CD28, CD300LF, CD33, CD38, CD40, CD40LG, CD44, CDC14A, CDC14B, CDC20, CDC25A, CDC42, CDC42BPB, CDCA8, CDH11, CDH2, CDHR1, CDK1, CDK10, CDK12, CDK19, CDK2, CDK4, CDK5, CDK5R1, CDK5R2, CDKL3, CDKN1A, CDKN1B, CDKN1C, CDKN2A, CDKN2AIP, CDKN2B, CDO1, CDON, CDR2, CEBPA, CEBPB, CEBPD, CEBPE, CELA1, CELA3B, CELF1, CELF2, CENPN, CEP350, CERS2, CERS3, CFAP52, CFB, CGA, CGAS, CH25H, CHADL, CHCHD10, CHCHD2, CHCHD5, CHD8, CHGA, CHI3L1, CHKB, CHLSN, CHMP2B, CHRM1, CHRM3, CHRNA9, CHRND, CHUK, CIB2, CIC, CIITA, CIP2A, CISH, CITED2, CKAP2L, CKAP5, CLCA2, CLCF1, CLCN5, CLDN7, CLEC11A, CLEC12A, CLEC16A, CLIC1, CLK3, CLOCK, CLPB, CLPP, CLSTN3, CLTC, CLUH, CMTM3, CMYA5, CNBP, CNOT6, CNOT6L, CNOT7, CNR1, CNR2, CNTF, COL11A1, COL18A1, COL4A3, COL4A5, COL5A1, COL6A1, COMMD1, COMP, COMT, COP1, COPS5, CORT, COX7A1, COXFA4, CPE, CPEB4, CPT1A, CPT1B, CREB1, CREB3, CREBBP, CREM, CRH, CRIPTO, CRP, CRTC1, CRTC2, CRTC3, CRY1, CRY2, CRYM, CSDE1, CSF1, CSF1R, CSF2, CSF2RA, CSF2RB, CSF3, CSF3R, CSK, CSNK1E, CST3, CST5, CTBP1, CTCF, CTNNB1, CTSA, CTSG, CTSH, CTSS, CUL1, CUL3, CUL4B, CUL5, CX3CL1, CX3CR1, CXCL12, CXCL8, CXCR3, CXCR4, CYBB, CYP17A1, CYP19A1, CYP1A1, CYP27B1, CYP2C9, CYP2E1, CYP46A1, CYP4V2, CYP7A1, CYP7B1, CYTL1, DAB1, DACH1, DAG1, DARS2, DAXX, DCAF13, DCLK1, DCN, DCP2, DCX, DDB1, DDB2, DDRGK1, DDX17, DDX19B, DDX25, DDX3X, DDX5, DEK, DELE1, DENR, DGCR8, DHCR24, DHPS, DHRS9, DHX29, DHX9, DICER1, DIDO1, DIO2, DIO3, DLG4, DLGAP3, DLX1, DMD, DNAJB11, DNAJC3, DNASE2, DNER, DNM1L, DNM2, DNMT1, DNMT3A, DNMT3B, DOP1B, DPP4, DPY30, DRAM1, DRD1, DRD2, DRD3, DSCAM, DSCAML1, DST, DTNA, DTNBP1, DTX1, DUSP1, DUSP11, DYRK1B, DYRK2, DYSF, E2F1, E2F4, E4F1, EBF1, ECHS1, ECM1, EDN1, EDNRA, EEF1A2, EEF1D, EEIG1, EGF, EGFR, EGLN2, EGR1, EGR2, EGR3, EHD1, EIF2A, EIF2AK2, EIF2AK3, EIF2AK4, EIF2B5, EIF2S1, EIF3M, EIF4E, EIF4G2, EIF6, ELANE, ELAVL1, ELAVL2, ELAVL4, ELK1, ELK3, ELK4, ELL, ELOVL3, ELOVL5, ELOVL6, EN1, ENDOG, ENG, ENHO, ENKUR, EOMES, EP300, EPAS1, EPGN, EPHA2, EPHB1, EPHB4, EPO, EPOR, EPRS1, ERBB2, ERBB3, ERBB4, ERCC3, ERCC4, ERCC6, ERF, ERG, ERMN, ERN1, ESR1, ESR2, ESRP2, ESRRA, ESRRG, ETNPPL, ETS1, ETS2, ETV3, ETV5, EVL, EWSR1, EXO1, EXOC5, EXOSC10, EYA4, F10, F2, F2R, F2RL1, F2RL3, F3, F7, FAAH, FAF2, FAM117B, FAM3C, FAN1, FANCA, FANCC, FANCD2, FARSA, FAS, FBXL12, FBXL4, FBXL6, FBXO2, FBXO25, FBXO31, FBXW7, FCER1A, FCGR1A, FDFT1, FDX1, FECH, FEM1A, FES, FEV, FGF1, FGF10, FGF14, FGF16, FGF19, FGF2, FGF21, FGF4, FGF8, FGFR1, FGFR4, FH, FHIT, FHL2, FHOD1, FICD, FKBP10, FKBP1B, FLCN, FLI1, FLRT2, FLT1, FLT3, FMN2, FMR1, FN1, FNDC5, FOLR1, FOS, FOSL1, FOXA1, FOXK1, FOXL2, FOXM1, FOXO1, FOXO3, FOXO4, FOXP1, FOXP3, FOXP4, FOXS1, FRMD6, FRS2, FRS3, FSCN1, FSHR, FUNDC2, FUS, FUT8, FXN, FYN, FZD9, GAB2, GABARAP, GABARAPL1, GABARAPL2, GABBR2, GABRG2, GAD1, GADD45A, GADD45G, GADD45GIP1, GAL, GAL3ST1, GALNS, GALNT2, GAMT, GAPDH, GAS2L3, GAST, GATA1, GATA5, GATA6, GATAD2B, GBX2, GCA, GCDH, GCG, GCK, GCLC, GCLM, GCN1, GCNT1, GDF2, GDNF, GEMIN2, GFER, GFRA2, GGPS1, GGT1, GH1, GHR, GHRH, GHRHR, GHRL, GHSR, GIP, GLA, GLB1, GLDC, GLDN, GLI1, GLI2, GLI3, GLS, GLUD1, GNA14, GNA15, GNAQ, GNAS, GNB1, GNB2, GNG13, GNG14, GNG7, GNRH1, GNRH2, GNRHR, GPD1L, GPER1, GPHA2, GPHB5, GPLD1, GPNMB, GPR151, GPR17, GPR174, GPR180, GPR34, GPR35, GPR37, GPR55, GPRASP1, GPS2, GPX1, GPX4, GPX5, GRB10, GRIN1, GRIN2A, GRIN3A, GRK5, GRK6, GRM1, GRM2, GRM3, GRM5, GRN, GSDMD, GSE1, GSK3A, GSK3B, GSR, GSTK1, GSTO1, GSX2, GTF2B, GTF2F1, GTF2F2, GTF2H4, GTF2I, GTF3A, GUCY1B1, GZMK, H1-1, H1-6, H2AX, H2BC17, HACE1, HAND2, HAP1, HAPLN1, HAS2, HAVCR1, HAX1, HBA2, HDAC1, HDAC4, HDAC5, HDAC6, HDAC9, HDLBP, HECTD2, HELLS, HEMK2, HEPH, HERC4, HES1, HEXIM1, HEY1, HFE, HGF, HGS, HIBCH, HIC1, HIF1A, HIVEP3, HLCS, HLF, HMG20A, HMGA1, HMGB3, HMGCS1, HMGN1, HMOX2, HNF1A, HNF1B, HNF4A, HNRNPA2B1, HNRNPD, HNRNPH1, HNRNPR, HNRNPU, HOMER2, HOXA10, HOXA3, HOXA9, HOXC6, HOXD10, HOXD13, HP1BP3, HPS1, HRAS, HRG, HRH3, HSD11B1, HSD17B12, HSF1, HSF2, HSP90B1, HSPA1A, HSPA5, HSPA9, HSPB7, HSPB8, HSPD1, HSPG2, HTT, HUWE1, HYAL1, ICAM1, ICMT, ID1, ID2, ID3, IDH1, IDH2, IFI16, IFI30, IFIH1, IFIT3, IFIT5, IFNA1, IFNA2, IFNA4, IFNAR1, IFNAR2, IFNB1, IFNE, IFNG, IFNGR1, IFNL1, IFNLR1, IFRD1, IFT88, IGBP1, IGF1, IGF1R, IGF2, IGF2BP1, IGF2BP3, IGFALS, IGFBP3, IGFBP7, IGSF1, IKBKB, IKBKE, IKBKG, IKZF1, IKZF2, IKZF3, IL10, IL10RA, IL11, IL11RA, IL13, IL15, IL16, IL1A, IL1B, IL1R1, IL1RN, IL2, IL21, IL27, IL2RG, IL3, IL33, IL34, IL36G, IL4, IL4R, IL5, IL6, IL9, ILF2, ILF3, ILK, ILKAP, IMMT, ING4, INHA, INHBC, INPP5D, INPP5F, INS, INSIG1, INSR, INTS11, INTS12, INTS6, IPMK, IQUB, IRAK4, IREB2, IRF1, IRF2, IRF2BP2, IRF3, IRF4, IRF7, IRF8, IRF9, IRS1, IRS4, ISCU, ISG15, ISLR, ITGA11, ITGA2, ITGA5, ITGA9, ITGAL, ITGAM, ITGAV, ITGB1, ITGB2, ITGB3, ITGB8, ITK, ITM2B, ITPR2, IZUMO1R, JAG1, JAGN1, JAK1, JAK2, JARID2, JAZF1, JMJD6, JUN, JUNB, JUND, KALRN, KAT2A, KAT2B, KAT5, KCNB1, KCND3, KCNE3, KCNIP2, KCNIP3, KCNJ10, KCNJ2, KCNJ6, KCNJ9, KCNK13, KCNK9, KDM1A, KDM2A, KDM3A, KDM3B, KDM4A, KDM4B, KDM4C, KDM5A, KDM5B, KDM8, KHDC1L, KIF26B, KIF3A, KIF3B, KIFAP3, KIRREL1, KISS1R, KIT, KITLG, KLF11, KLF15, KLF2, KLF3, KLF5, KLF6, KLHL21, KLK4, KLRC2, KLRK1, KMT2C, KMT2D, KMT5B, KRAS, KRT17, KRT18, L2HGDH, LAMA2, LAMA4, LAMA5, LAMC1, LAMP2, LAMTOR2, LAPTM4B, LAPTM5, LARP1, LASP1, LATS1, LBP, LCK, LCN2, LDB1, LDHA, LDHB, LDLR, LEF1, LEP, LEPR, LGALS1, LGALS3, LHX3, LHX4, LIF, LIMS1, LIPA, LIPE, LIX1, LLGL2, LMNA, LMNB1, LMO2, LMX1A, LMX1B, LOC102723407, LONP1, LPCAT3, LRBA, LRP1, LRP2, LRP3, LRP8, LRPAP1, LRRC4, LRRFIP2, LRRK2, LTBR, LYL1, MACROH2A1, MAD2L1, MAFA, MAFB, MAFK, MAG, MAGI1, MAGI2, MANF, MAP1LC3B, MAP2K1, MAP2K5, MAP2K7, MAP3K1, MAP3K11, MAP3K12, MAP3K4, MAP3K5, MAP3K7, MAP3K8, MAP4K4, MAPK1, MAPK14, MAPK15, MAPK3, MAPK7, MAPK8, MAPK8IP1, MAPK8IP2, MAPK9, MAPKAPK3, MAPT, MARCKSL1, MAS1, MASTL, MAT1A, MAVS, MAX, MB, MBD1, MBD2, MBD3, MBD5, MBTPS1, MC1R, MC4R, MCL1, MCOLN1, MCOLN3, MCRS1, MCU, MDM4, MEAF6, MECOM, MECP2, MED13, MED14, MED30, MEF2A, MEF2C, MEF2D, MEIS1, MELK, MEMO1, MEN1, MET, METRNL, METTL14, METTL3, METTL5, MEX3A, MEX3C, MFN1, MFN2, MFSD2A, MFSD8, MGA, MGST3, MICU1, MIF, MIMS1, MITF, MKKS, MKNK1, MLKL, MLLT11, MLXIPL, MME, MMP1, MMP11, MMP12, MMP14, MMP2, MMP3, MMP8, MMP9, MNT, MOGAT1, MOS, MPHOSPH8, MPST, MPZ, MRAS, MRGBP, MRTFA, MRTFB, MSH3, MSI1, MSRA, MST1R, MTBP, MTCL2, MTDH, MTLN, MTM1, MTOR, MTTP, MTX2, MUC1, MVD, MVK, MVP, MX1, MXD1, MXD4, MXI1, MYB, MYC, MYCBP, MYCBP2, MYCL, MYCN, MYCT1, MYD88, MYF6, MYO1B, MYO1C, MYO5A, MYO6, MYOC, MYOCD, MYOT, MYRF, MYT1, N4BP1, NAB2, NAE1, NAGLU, NAMPT, NANOG, NAT10, NAT8, NBEA, NBEAL1, NBEAL2, NBR1, NCAM1, NCAPG, NCBP2, NCF1, NCK1, NCOA1, NCOA2, NCOA3, NCOA4, NCOR1, NCOR2, NCR1, NCR2, NCSTN, NDFIP2, NDP, NDRG3, NDRG4, NDST1, NDUFAF3, NDUFS4, NECTIN2, NEDD9, NEFL, NEIL2, NEK2, NELFA, NELFB, NELFCD, NELFE, NEU3, NEUROG1, NF1, NFAM1, NFASC, NFAT5, NFATC2, NFATC3, NFATC4, NFE2L1, NFE2L2, NFE2L3, NFIC, NFKB1, NFKB2, NFKBIA, NFU1, NFYA, NFYB, NGF, NGFR, NGLY1, NHERF1, NHLRC1, NKX2-1, NKX2-3, NKX3-1, NKX6-1, NLGN3, NLRP3, NLRP6, NLRX1, NMB, NME1, NOCT, NOS1AP, NOS2, NOSTRIN, NOTCH1, NOTCH3, NOX4, NPAS2, NPAS3, NPC1, NPM1, NPR1, NPR3, NPS, NPVF, NPY, NPY2R, NPY4R, NQO2, NR1H2, NR1H3, NR1I2, NR1I3, NR3C1, NR3C2, NR4A1, NR5A2, NRAS, NRCAM, NREP, NRF1, NRG1, NRG2, NRG4, NRIP1, NRL, NRN1, NRP1, NRTN, NRXN1, NSD2, NSF, NSG1, NSUN6, NTF3, NTF4, NTMT1, NTRK1, NTRK2, NTS, NUBPL, NUDT2, NUDT22, NUP107, NUP133, NUP205, NUPR1, OGA, OGDH, OGT, OLIG2, OMA1, OMG, ONECUT1, OPRL1, OR10J5, OR51E1, ORAI1, OSM, OSMR, OSTM1, OTUB1, OTULIN, OTX1, OVOL2, OXR1, OXSM, OXT, P2RX7, PACRG, PACS1, PAFAH1B1, PAGR1, PAK2, PAN2, PANK4, PARG, PARL, PARP1, PARP14, PARPBP, PAWR, PAX3, PAX4, PAX5, PAX6, PAX8, PAXIP1, PBRM1, PC, PCBP2, PCDH20, PCDHGA12, PCDHGB1, PCDHGB4, PCMT1, PCNT, PCSK1, PCSK6, PCSK9, PCYT2, PDCD10, PDE4B, PDE4D, PDE6B, PDGFA, PDGFB, PDGFC, PDK1, PDS5A, PDX1, PDYN, PEA15, PEMT, PER2, PER3, PERM1, PEX5, PEX5L, PGAM5, PGF, PGR, PGRMC2, PHACTR1, PHB2, PHF10, PHF12, PHF21A, PHF6, PHF8, PHLDA1, PHLPP1, PHLPP2, PIAS1, PIK3CA, PIK3CG, PIK3R1, PIKFYVE, PINK1, PIP5K1C, PISD, PITRM1, PITX1, PITX2, PIWIL4, PKD1, PKM, PKP3, PLA2G4A, PLA2R1, PLAG1, PLAT, PLAU, PLAUR, PLCG1, PLCG2, PLEKHH2, PLG, PLIN5, PLN, PLOD1, PML, PMP22, PNKD, PNN, PNPLA2, PNPT1, POLD1, POLDIP2, POLG2, POLR3G, POMC, POR, POU1F1, POU2F1, POU3F1, POU4F3, POU5F1, PPA2, PPARA, PPARD, PPARG, PPARGC1A, PPARGC1B, PPIF, PPOX, PPP2CA, PPP2R5B, PPP2R5D, PPP3CA, PPP3R1, PPT1, PPY, PRCP, PRDM1, PRDM8, PRDX6, PREB, PRELP, PREX1, PRKAA1, PRKAA2, PRKACA, PRKAG3, PRKAR2A, PRKAR2B, PRKCA, PRKCB, PRKCD, PRKCE, PRKCG, PRKDC, PRKG1, PRKG2, PRKN, PRL, PRMT5, PRMT8, PRNP, PROK1, PROK2, PRPF8, PRRC2B, PRRT2, PRSS23, PSAT1, PSEN1, PSEN2, PSMB11, PSMB5, PSMC5, PSMD10, PSME3, PSPH, PTBP1, PTCD1, PTEN, PTGER4, PTGES, PTGES2, PTGES3, PTGFR, PTGS2, PTH, PTK2B, PTP4A1, PTP4A2, PTPMT1, PTPN11, PTPN2, PTPN3, PTPN4, PTPN6, PTPRC, PTPRD, PTPRJ, PTPRR, PTPRS, PTTG1, PTX3, PUM1, PURA, PVALB, PXDN, QKI, QPCT, RAB11FIP3, RAB1B, RAB5B, RAB7A, RABGEF1, RABL6, RAC2, RACGAP1, RAD21L1, RAD50, RAD51, RAE1, RAF1, RAMP3, RAP1B, RARA, RASGRF1, RASGRP4, RASSF1, RASSF10, RASSF5, RB1, RBBP8, RBFOX1, RBFOX3, RBM20, RBM3, RBM39, RBPJ, RBX1, RC3H1, RCE1, RCN3, RDH11, RDH8, RECQL, RECQL4, REEP5, REL, RELA, RELB, RELN, RER1, REST, RET, RETNLB, RFFL, RFX5, RFX7, RGL1, RGMA, RGS2, RGS20, RGS4, RGS5, RHEB, RHO, RHOB, RHOC, RHOJ, RHOQ, RHOT1, RICTOR, RIGI, RILP, RIMS2, RING1, RIPK1, RNASEH2A, RNASEH2B, RNF10, RNF146, RNF149, RNF181, RNF187, RNF31, RNF34, RNF5, RNMT, ROBO2, ROR1, ROR2, RORA, RORC, RPAP3, RPL11, RPL13A, RPRM, RPS15, RPS19, RPS6KA4, RPS6KA5, RPS6KB2, RPSA, RPTOR, RRAS, RRAS2, RREB1, RRM1, RRS1, RSPO1, RTN2, RTN3, RTN4, RUNX1, RUNX3, RUVBL1, RXRA, RXRB, RXRG, RYBP, RYR1, S100A1, S100A16, S100A9, S100B, S1PR2, S1PR3, SACS, SAFB, SAFB2, SALL4, SAMD4B, SAMHD1, SAMM50, SARM1, SATB1, SBDS, SCAP, SCARB1, SCGB3A2, SCIN, SCN1A, SCN1B, SCN7A, SDC2, SDHB, SEL1L, SELE, SELENOP, SEMA5A, SEMA6C, SENP1, SENP2, SENP3, SERPINA6, SERPINB3, SERPINB7, SERPINB8, SERPINE1, SERTAD2, SET, SETD2, SETDB1, SFMBT1, SFTPA1, SFTPC, SGPL1, SGTA, SH3GL1, SH3PXD2A, SH3TC2, SHC1, SHCBP1, SIAH1, SIAH2, SIM1, SIRT1, SIRT2, SIX1, SIX2, SKIC2, SKIL, SLC12A5, SLC13A1, SLC15A4, SLC16A2, SLC17A6, SLC17A7, SLC18A2, SLC1A1, SLC1A2, SLC1A3, SLC1A5, SLC20A1, SLC22A5, SLC25A13, SLC25A4, SLC25A47, SLC27A2, SLC2A3, SLC2A4, SLC2A5, SLC32A1, SLC37A4, SLC38A10, SLC40A1, SLC4A1, SLC4A3, SLC5A2, SLC6A12, SLC6A3, SLC6A4, SLC7A2, SLC9A3, SLCO1C1, SLFN11, SLITRK5, SMAD3, SMAD7, SMARCA4, SMARCA5, SMARCAL1, SMARCB1, SMARCC1, SMARCE1, SMC1A, SMC1B, SMCHD1, SMN2, SMPD1, SMYD1, SNAI1, SNAP91, SNCA, SNCB, SND1, SNRPE, SOAT1, SOCS1, SOD1, SOD2, SORL1, SOX10, SOX11, SOX2, SOX4, SOX8, SP1, SP100, SP110, SP2, SP3, SPARC, SPEG, SPEN, SPG21, SPHK2, SPI1, SPIB, SPIN1, SPNS2, SPOP, SPP1, SPR, SPRING1, SPRY1, SPRY2, SPTAN1, SPTBN1, SQSTM1, SRC, SREBF1, SREBF2, SRF, SRGN, SRPK1, SRPK3, SRSF1, SRSF3, SRSF5, SRSF9, SSRP1, SST, SSTR2, ST3GAL4, ST6GAL1, ST6GALNAC2, ST8SIA1, ST8SIA2, ST8SIA4, STAB1, STAG2, STAG3, STAMBPL1, STAR, STAT1, STAT2, STAT3, STAT4, STAT5A, STAT5B, STAT6, STC1, STEAP3, STIM1, STING1, STK11, STK17A, STK40, STOX1, STRA8, STUB1, STX18, SUB1, SUMO2, SUPT16H, SUV39H1, SUZ12, SYNJ1, SYT4, SYVN1, TAAR1, TAC1, TAF1, TAF1D, TAF5L, TAF6, TAFAZZIN, TAL1, TARDBP, TARS2, TAX1BP3, TBK1, TBP, TBR1, TBX2, TBX5, TCF12, TCF20, TCF3, TCF4, TCF7, TCF7L2, TCL1A, TCOF1, TCTN1, TDG, TEAD1, TEK, TERT, TET1, TET2, TET3, TFAM, TFDP1, TFE3, TFEB, TFRC, TGFA, TGFB1, TGFB2, TGFB3, TGFBR1, TGFBR2, TGIF2, TGM2, TGS1, TH, THAP11, THAP12, THBS2, THEM6, THOC5, THRA, THRAP3, THRB, TIA1, TIAL1, TIAM1, TIGAR, TIMELESS, TIMP3, TINCR, TJP1, TJP2, TK1, TLE1, TLE3, TLN1, TLR2, TLR3, TLR4, TLR7, TLR9, TMBIM6, TMED10, TMEM106B, TMEM184A, TMEM184B, TMEM238L, TMEM38B, TMEM43, TMSB4X, TMX2, TNC, TNF, TNFAIP8, TNFRSF1A, TNFSF10, TNFSF11, TNFSF13B, TNIK, TNNI3, TNR, TOB1, TOP1, TOP2B, TOR1A, TOR2A, TOX, TP53, TP53RK, TP63, TP73, TPH1, TPH2, TPM2, TPP1, TPPP2, TRAF7, TRAP1, TRAPPC1, TRD, TREM2, TREX1, TRH, TRIB1, TRIB3, TRIM2, TRIM21, TRIM24, TRIM26, TRIM31, TRIM37, TRIM38, TRIM72, TRMT2A, TRPA1, TRPC4AP, TRPC5, TRPM7, TRPM8, TRPV1, TRPV4, TRRAP, TSC1, TSC2, TSC22D3, TSG101, TSHZ3, TSPO, TSPYL2, TSPYL5, TTC8, TTYH3, TUBB1, TUBB3, TWF1, TWIST1, TWIST2, TXN2, TXNDC17, TXNDC5, TXNIP, TXNRD1, TYK2, TYRO3, TYROBP, UBA1, UBAP2L, UBE2D1, UBE2O, UBE2Q1, UBE2V1, UBE4B, UBQLN1, UBQLN2, UBR2, UCHL1, UCHL3, UCP1, UFL1, UGT8, UHRF2, ULK3, UMOD, UPP1, UQCC3, UQCRFS1, USP11, USP14, USP22, USP38, USP39, USP4, USP44, USP8, UTRN, UTS2, VAMP7, VANGL2, VAV2, VCAN, VCP, VDAC1, VDR, VEGFA, VEGFB, VGLL4, VHL, VIM, VIP, VIPR1, VLDLR, VPS35, VTN, WBP2, WDFY2, WDFY3, WDR82, WFS1, WIPI2, WNT1, WNT2, WNT3A, WNT5A, WNT5B, WT1, WTAP, WWTR1, XBP1, XRCC5, XRCC6, XYLT2, YAP1, YARS2, YTHDF1, YTHDF2, YWHAG, YWHAH, YY1, ZAP70, ZBED1, ZBED6, ZBP1, ZBTB10, ZBTB16, ZBTB17, ZBTB22, ZBTB48, ZBTB7B, ZC3H10, ZC3H11A, ZC3H12A, ZC3H13, ZC4H2, ZDHHC3, ZDHHC8, ZFHX3, ZFP36L2, ZFPM1, ZGPAT, ZHX2, ZMPSTE24, ZNF106, ZNF140, ZNF18, ZNF350, ZNF365, ZNF398, ZNF503, ZNF521, ZNF768, ZXDC
